Paper: PMC11811062 (part 2 of 3)
Gene lists read by software from the paper's tables and supplementary files (Rummagene). Names were converted to human gene symbols, whatever the organism studied; row order is not kept.

Column: 41467_2025_56024_MOESM4_ESM.xlsx-Supp_Data_1A-Genename; 41467_2025_56024_MOESM4_ESM.xlsx-Supp_Data_1A-Genename_1
Genes (2470): AACS AAK1 AAMP AARS1 AASDHPPT AASS AATF ABCD3 ABCE1 ABCF1 ABCG2 ABHD10 ABHD12 ABI1 ABRACL ACAA1 ACAA2 ACACA ACAD9 ACADM ACADVL ACAT1 ACAT2 ACBD3 ACIN1 ACLY ACO1 ACO2 ACOT7 ACOT9 ACP1 ACP2 ACP3 ACSL3 ACSL4 ACTA2 ACTBL2 ACTG1 ACTL6A ACTN1 ACTN4 ACTR1A ACTR1B ACTR2 ACTR3 ADAM10 ADAR ADD1 ADD2 ADD3 ADH5 ADK ADNP ADRM1 ADSL ADSS2 AEBP1 AFAP1L2 AFDN AFG3L2 AGK AGL AGO2 AGPAT1 AGPS AGRN AHCTF1 AHCY AHCYL1 AHNAK AHSA1 AIFM1 AIMP1 AIMP2 AK1 AK2 AK3 AKAP12 AKAP8 AKAP8L AKR1A1 AKR1B1 AKR1C1 AKR7A2 ALAD ALCAM ALDH16A1 ALDH18A1 ALDH1A1 ALDH1B1 ALDH1L2 ALDH2 ALDH4A1 ALDH6A1 ALDH7A1 ALDH9A1 ALDOA ALDOC ALOX15 ALPL ALYREF ANAPC4 ANK3 ANKRD17 ANKS1A ANO10 ANP32A ANP32B ANP32E ANPEP ANTXR2 ANXA1 ANXA11 ANXA2 ANXA3 ANXA4 ANXA5 ANXA6 ANXA7 AP1B1 AP1G1 AP1G2 AP1M1 AP1M2 AP1S1 AP2A1 AP2A2 AP2B1 AP2M1 AP2S1 AP3B1 AP3D1 AP3M1 APEH APEX1 API5 APMAP APOBEC3C APOE APP APRT AQP1 ARCN1 ARF1 ARF4 ARF5 ARF6 ARFGAP1 ARFGEF1 ARFIP1 ARHGAP1 ARHGAP8 ARHGDIA ARHGDIB ARID1A ARID3A ARID3B ARL1 ARL3 ARL6IP1 ARL6IP5 ARL8B ARMCX2 ARPC1A ARPC1B ARPC2 ARPC3 ARPC4 ARRB1 ARSA ASAH1 ASCC3 ASH2L ASMTL ASNS ASPH ASS1 ATAD3A ATAD3B ATG3 ATG4B ATIC ATL3 ATP13A1 ATP1A1 ATP1B1 ATP1B3 ATP2A2 ATP2B1 ATP2B4 ATP5F1A ATP5F1B ATP5F1C ATP5MF ATP5MG ATP5MK ATP5PB ATP5PD ATP5PO ATP6V0A1 ATP6V0D1 ATP6V1A ATP6V1B2 ATP6V1C1 ATP6V1D ATP6V1G1 ATP6V1H ATXN10 ATXN2L B2M BABAM2 BAG3 BAG6 BAIAP2L1 BANF1 BASP1 BAX BAZ1B BCAM BCAP31 BCAR1 BCAS2 BCAT1 BCAT2 BCCIP BCLAF1 BID BIN1 BLMH BLVRA BMS1 BOP1 BPNT1 BRD3 BRD4 BRIX1 BROX BSG BTF3 BTF3L4 BUB3 BUD31 BYSL BZW1 BZW2 C1QBP CA2 CAB39 CAB39L CACNA2D1 CACYBP CAD CADM1 CALB1 CALD1 CALM3 CALR CALU CAMK2D CAND1 CANX CAP1 CAP2 CAPG CAPN1 CAPN2 CAPNS1 CAPRIN1 CAPZA1 CAPZA2 CAPZB CARHSP1 CARM1 CARS1 CASP3 CASP6 CAST CAT CAV1 CAVIN1 CAVIN2 CAVIN3 CBR1 CBS CBX3 CBX5 CCAR1 CCAR2 CCDC124 CCDC47 CCDC6 CCN1 CCNB1 CCT2 CCT3 CCT4 CCT5 CCT6A CCT7 CCT8 CD276 CD2AP CD2BP2 CD44 CD59 CD63 CD81 CD9 CD99 CDC123 CDC23 CDC37 CDC42 CDC5L CDC73 CDH1 CDH13 CDH2 CDH3 CDK1 CDK11A CDK5RAP3 CDK6 CDK9 CDKN1C CDKN2AIP CDS2 CDV3 CEBPZ CELF1 CENPV CERS2 CFAP20 CFL1 CGN CGNL1 CHAMP1 CHD4 CHEK1 CHID1 CHLSN CHMP4B CHMP5 CHORDC1 CHTOP CIAPIN1 CIRBP CISD2 CKAP4 CKAP5 CKB CKMT1B CLASP1 CLCN5 CLDN10 CLDN6 CLIC1 CLIC4 CLINT1 CLPTM1 CLTC CLU CLUH CMPK1 CNDP2 CNN1 CNN2 CNN3 CNOT1 CNOT12 CNOT7 CNP CNPY2 COBLL1 COL12A1 COL14A1 COL15A1 COL18A1 COL1A1 COL1A2 COL2A1 COL3A1 COL4A1 COL4A2 COL5A1 COL5A2 COL6A1 COL6A2 COL6A3 COLGALT1 COMT COPA COPB1 COPB2 COPE COPG1 COPG2 COPS2 COPS3 COPS4 COPS5 COPS6 COPS7A COPS7B COPS8 COPZ1 CORO1B CORO1C COTL1 COX4I1 COX6B1 COXFA4 CPD CPNE1 CPNE3 CPPED1 CPSF1 CPSF2 CPSF3 CPSF6 CPSF7 CPT1A CPVL CPZ CRABP1 CRABP2 CRISPLD2 CRKL CRMP1 CRNKL1 CRTAP CRYAB CRYZ CS CSDE1 CSE1L CSK CSNK1A1 CSNK2A1 CSNK2A2 CSNK2B CSPG4 CSRP1 CSRP2 CSTB CSTF2 CSTF3 CTBP1 CTBP2 CTH CTNNA1 CTNNA2 CTNNB1 CTNNBL1 CTNND1 CTPS1 CTR9 CTSB CTSC CTSD CTSL CTSV CTTN CUL1 CUL2 CUL3 CUL4A CUL4B CUL5 CUTA CWC27 CXADR CYB5A CYB5B CYB5R1 CYB5R2 CYB5R3 CYC1 CYCS CYFIP1 CYP2S1 CYP51A1 CYRIB DAB2 DAD1 DAG1 DARS1 DAZAP1 DBN1 DBNL DCN DCPH1 DCPS DCTN1 DCTN2 DCTN4 DCTPP1 DCUN1D1 DCXR DDAH2 DDB1 DDOST DDX1 DDX17 DDX18 DDX19A DDX19B DDX21 DDX24 DDX27 DDX39A DDX39B DDX3X DDX3Y DDX42 DDX46 DDX47 DDX5 DDX50 DDX54 DDX56 DDX6 DECR1 DEK DERA DES DFFA DHCR24 DHCR7 DHTKD1 DHX15 DHX16 DHX29 DHX30 DHX36 DHX38 DHX9 DIABLO DIAPH1 DICER1 DIS3 DKC1 DLAT DLD DLGAP5 DLST DNAJA1 DNAJA2 DNAJB1 DNAJB11 DNAJB4 DNAJB6 DNAJC10 DNAJC11 DNAJC13 DNAJC2 DNAJC3 DNAJC7 DNAJC8 DNAJC9 DNM1L DNM2 DNMT1 DNMT3A DNMT3B DNPEP DOLPP1 DPF2 DPM1 DPP3 DPP7 DPPA4 DPY30 DPYSL2 DPYSL3 DRG1 DRG2 DSC2 DSG2 DSP DSTN DUT DYNC1H1 DYNC1I2 DYNC1LI1 DYNC1LI2 DYNLL1 DYNLT1 EBP ECE1 ECH1 ECHS1 ECI1 ECI2 ECPAS EDC4 EDF1 EEA1 EEF1A1 EEF1B2 EEF1D EEF1E1 EEF1G EEF2 EFHD1 EFL1 EFNB2 EFTUD2 EGFR EHD1 EHD2 EHD3 EHD4 EIF1 EIF1AX EIF2A EIF2AK2 EIF2B1 EIF2B2 EIF2S1 EIF2S2 EIF2S3 EIF3A EIF3B EIF3C EIF3D EIF3E EIF3F EIF3G EIF3H EIF3I EIF3J EIF3K EIF3L EIF3M EIF4A1 EIF4A2 EIF4A3 EIF4B EIF4E EIF4G1 EIF4G2 EIF4H EIF5 EIF5A EIF5B EIF6 ELAC2 ELAVL1 ELOB ELOC ELOVL5 ELP1 ELP2 EMC1 EMC2 EMC3 EMD EMG1 EMILIN1 EML4 ENAH ENG ENO1 ENO2 ENOPH1 ENPEP ENSA EPB41L2 EPB41L3 EPB41L5 EPCAM EPHX1 EPN1 EPPK1 EPRS1 EPS15 EPS15L1 EPS8L2 ERAP1 ERAP2 ERCC6L ERGIC1 ERH ERLIN1 ERLIN2 ERO1A ERP29 ERP44 ESD ESRP1 ESYT1 ESYT2 ETF1 ETFA EWSR1 EXOC1 EXOC2 EXOC4 EXOSC10 EXOSC4 EXOSC7 EXOSC9 EYA3 EZR F11R FABP5 FADS1 FADS2 FAF1 FAF2 FAH FAM114A1 FAM120A FAM162A FAM3C FAP FARP1 FARSA FARSB FASN FASTKD4 FAU FBL FBLN1 FBLN2 FBN2 FBXO2 FDFT1 FDPS FEN1 FERMT2 FERMT3 FGB FH FHL1 FHL2 FIP1L1 FIS1 FKBP10 FKBP3 FKBP4 FKBP5 FKBP8 FKBP9 FLAD1 FLII FLNA FLNB FLNC FLOT1 FMR1 FN1 FNBP1L FNDC3B FNTA FRAS1 FREM2 FSCN1 FSTL1 FTL FTO FTSJ3 FUBP1 FUBP3 FUS FXR1 G3BP1 G3BP2 G6PD GAA GADD45GIP1 GAK GALC GALE GALNT1 GALNT2 GANAB GAPDH GAR1 GARS1 GART GATAD2A GBA1 GBE1 GBF1 GBP1 GCLM GCN1 GCSH GDI1 GDI2 GEMIN5 GET3 GET4 GFM1 GFPT1 GFPT2 GGCT GGCX GGH GIGYF2 GINS3 GJA1 GLA GLB1 GLDC GLG1 GLO1 GLOD4 GLRX3 GLS GLUD1 GLYR1 GM2A GMDS GMPPA GMPS GNA11 GNA13 GNAI2 GNAI3 GNAQ GNAS GNB1 GNB2 GNG2 GNL3 GNPDA1 GNS GOLGA2 GOLPH3 GORASP2 GOSR1 GOT1 GOT2 GPC1 GPC3 GPC4 GPC6 GPD2 GPI GPRC5A GPS1 GPX7 GPX8 GRHL2 GRHPR GRSF1 GSDME GSK3B GSPT1 GSR GSS GSTK1 GSTM2 GSTM3 GSTO1 GSTP1 GSTT1 GTF2E1 GTF2F1 GTF2I GTF3C3 GTPBP1 GTPBP4 GYS1 H1-0 H1-10 H1-2 H1-3 H1-5 H2AC14 H2AC20 H2AX H2AZ2 H2BC14 H3-3B H3C13 H3C8 H4C9 H6PD HACD3 HACL2 HADH HADHA HADHB HAPLN1 HARS1 HAT1 HCFC1 HDAC1 HDAC2 HDGF HDGFL2 HDHD2 HDHD5 HDLBP HEATR1 HEBP1 HELLS HEXA HEXB HEXIM1 HGS HIBADH HK1 HK2 HLA-A HM13 HMGA1 HMGA2 HMGB1 HMGB2 HMGB3 HMGCS1 HMGN1 HMGN2 HMGN5 HMOX1 HMOX2 HNRNPA0 HNRNPA1 HNRNPA2B1 HNRNPA3 HNRNPAB HNRNPC HNRNPD HNRNPDL HNRNPF HNRNPH1 HNRNPH2 HNRNPH3 HNRNPK HNRNPL HNRNPLL HNRNPM HNRNPR HNRNPU HNRNPUL1 HNRNPUL2 HP1BP3 HPCAL1 HPF1 HPGD HPRT1 HSBP1 HSD11B1 HSD17B10 HSD17B12 HSD17B4 HSP90AA1 HSP90AB1 HSP90B1 HSPA1B HSPA2 HSPA4 HSPA5 HSPA8 HSPA9 HSPB1 HSPB6 HSPBP1 HSPD1 HSPE1 HSPG2 HSPH1 HTATSF1 HTRA1 HUWE1 HYOU1 HYPK IARS1 IARS2 IDE IDH1 IDH2 IDH3A IDI1 IFI16 IFITM3 IFRD1 IGF2BP1 IGF2BP2 IGF2BP3 IGF2R IGFBP3 IGFBP5 IGFBP7 IK IKBIP ILF2 ILF3 ILK IMMT IMPDH2 INF2 INPPL1 INTS14 INTS3 IPO11 IPO4 IPO5 IPO7 IPO8 IPO9 IQGAP1 IQGAP2 ISG15 ISOC1 IST1 ISYNA1 ITGA1 ITGA2 ITGA3 ITGA5 ITGA6 ITGAV ITGB1 ITGB5 ITGB6 ITM2C ITPRID2 IVNS1ABP IWS1 JAGN1 JUP KANK2 KANK4 KARS1 KAT7 KCTD12 KDELR1 KDM1A KDM3B KHDRBS1 KHSRP KIAA1217 KIF11 KIF1A KIF2A KIF2C KIF4A KIF5B KLC1 KPNA1 KPNA2 KPNA3 KPNA4 KPNA6 KPNB1 KRAS KRT18 KTN1 KYAT3 L1TD1 LACTB LAMA1 LAMA5 LAMB1 LAMB2 LAMC1 LAMP1 LAMP2 LAP3 LARP1 LARS1 LAS1L LASP1 LBR LCMT1 LCP1 LDAH LDHA LDHB LEMD2 LEMD3 LETM1 LGALS1 LGALS3 LGALS3BP LGMN LIG1 LIG3 LIMA1 LIN28A LLPH LMAN1 LMAN2 LMCD1 LMF2 LMNA LMNB1 LMNB2 LMO7 LMOD1 LNPEP LOC102724023 LOC102724594 LONP1 LOXL2 LPCAT1 LPCAT2 LPP LRATD2 LRBA LRP1 LRP2 LRPAP1 LRPPRC LRRC40 LRRC41 LRRC47 LRRC59 LRRFIP1 LSM14A LSM14B LSM2 LSM4 LSM5 LSM8 LSR LSS LTA4H LUC7L LUC7L2 LUC7L3 LUM LUZP1 LXN LYAR LYPLA2 M6PR MACF1 MACROH2A1 MACROH2A2 MAD2L1 MAGED1 MAGED2 MAGOH MALT1 MAN2A1 MAN2B1 MANBA MANF MAP1A MAP1B MAP2K2 MAP2K3 MAP2K4 MAP4 MAP4K4 MAP7 MAPK1 MAPK14 MAPRE1 MAPRE3 MARCKS MARCKSL1 MARS1 MAT2A MAT2B MATN2 MATR3 MAVS MBD3 MBOAT7 MCCC2 MCM2 MCM3 MCM4 MCM5 MCM6 MCM7 MCMBP MCTS1 MDH1 MDH2 MDK MDN1 ME2 MEAK7 MESD MEST METAP1 METAP2 MFAP2 MFGE8 MGST1 MGST3 MIA3 MIF MINPP1 MKI67 MLEC MLH1 MME MMP14 MMP2 MMS19 MOGS MORF4L1 MOV10 MPDU1 MPRIP MPST MPZL1 MRC2 MRE11 MRFAP1 MRPL1 MRPL12 MRPL38 MRPL4 MRPL44 MRPS23 MRPS31 MRPS34 MRPS35 MRPS9 MRS2 MRTO4 MSH2 MSH6 MSI1 MSI2 MSMO1 MSN MT-CO2 MTA1 MTA2 MTA3 MTAP MTCH1 MTCH2 MTDH MTHFD1 MTHFD1L MTPN MTREX MTUS2 MUC16 MVD MVP MYADM MYBBP1A MYEF2 MYG1 MYH10 MYH11 MYH14 MYH9 MYL1 MYL12A MYL4 MYL6 MYL9 MYLK MYO1B MYO1C MYO1D MYO6 MYO9B MYOF NAA10 NAA15 NAA25 NAA50 NACA NACC1 NAE1 NAGK NAGLU NAMPT NANS NAP1L1 NAP1L4 NAPA NAPRT NARS1 NASP NAT10 NAXE NCAPD2 NCAPG NCBP1 NCDN NCEH1 NCKAP1 NCLN NDC1 NDRG1 NDUFA10 NDUFA12 NDUFA13 NDUFA9 NDUFAB1 NDUFB9 NDUFS1 NDUFS2 NDUFS3 NDUFS8 NDUFV1 NECTIN2 NELFB NELFCD NELFE NES NEXN NHERF1 NHLRC2 NHP2 NIBAN1 NIBAN2 NID1 NID2 NIF3L1 NIFK NIPSNAP1 NIPSNAP3A NIT1 NIT2 NLGN4X NLN NME1 NME2 NMT1 NNMT NNT NOB1 NOC2L NOC4L NOL10 NOL6 NOLC1 NOMO2 NONO NOP14 NOP16 NOP2 NOP56 NOP58 NOP9 NOSIP NPC2 NPEPPS NPLOC4 NPM1 NPM3 NPTN NQO1 NQO2 NR2F2 NRBP1 NRDC NSDHL NSF NSFL1C NSUN2 NT5C NT5C2 NT5DC1 NT5DC2 NT5E NTMT1 NTS NUCB1 NUCB2 NUCKS1 NUCLEOLIN NUDC NUDCD1 NUDT21 NUDT5 NUMA1 NUP107 NUP133 NUP153 NUP155 NUP160 NUP188 NUP205 NUP210 NUP214 NUP35 NUP37 NUP50 NUP54 NUP62 NUP85 NUP88 NUP93 NUP98 NUTF2 NXF1 NXN OAT OCIAD1 OGA OGDH OGFR OGT OLA1 OLFML3 OPA1 ORC2 OSBP OSBPL9 OTUB1 OXCT1 OXSR1 P3H1 P3H3 P4HA1 P4HA2 P4HB PA2G4 PABPC1 PABPC4 PABPN1 PACSIN2 PACSIN3 PAF1 PAFAH1B1 PAFAH1B2 PAFAH1B3 PAICS PAIP1 PAK1 PAK2 PALLD PALM2AKAP2 PALS1 PAPOLA PAPSS1 PAPSS2 PARD6B PARK7 PARP1 PARVA PAWR PBDC1 PBRM1 PBX1 PCBP1 PCBP2 PCCB PCK2 PCMT1 PCNA PCNP PCOLCE PCYOX1 PCYT1A PDCD11 PDCD4 PDCD5 PDCD6 PDCD6IP PDGFRB PDHA1 PDHB PDIA3 PDIA4 PDIA5 PDIA6 PDLIM1 PDLIM3 PDLIM5 PDLIM7 PDS5A PDS5B PDXDC1 PDXK PEA15 PEBP1 PEF1 PELO PELP1 PEPD PES1 PEX19 PFAS PFDN5 PFKL PFKM PFKP PFN1 PFN2 PGAM1 PGD PGK1 PGLS PGM1 PGM2 PGM3 PGP PGRMC1 PGRMC2 PHB1 PHB2 PHGDH PICALM PIGS PIGU PIK3C2A PIN4 PIP4K2A PITPNA PITPNB PITRM1 PKM PKN2 PKP2 PKP3 PLAA PLAT PLBD2 PLCB3 PLCG1 PLD3 PLEC PLIN2 PLIN3 PLOD1 PLOD2 PLOD3 PLRG1 PLS1 PLS3 PLTP PLXDC2 PLXNB2 PML PMM2 PMPCA PNN PNP PNPLA6 PODXL POFUT1 POGLUT3 POGZ POLD1 POLDIP3 POLR2A POLR2B POLR2C POLR2H POLR3B PON2 POR POTEJ POU2F1 POU5F1 PPA1 PPA2 PPAT PPFIBP1 PPIA PPIB PPIL1 PPIL4 PPL PPM1B PPM1G PPME1 PPP1CA PPP1CB PPP1R12A PPP1R14B PPP1R2B PPP1R7 PPP2CA PPP2R1A PPP2R1B PPP2R2A PPP2R5C PPP2R5D PPP3CA PPP4C PPP4R1 PPP4R2 PPP4R3A PPP5C PPP6C PPP6R3 PPT1 PPWD1 PRAF2 PRCP PRDX1 PRDX2 PRDX3 PRDX4 PRDX5 PRDX6 PREP PRIM1 PRIM2 PRKACA PRKAR1A PRKAR2A PRKAR2B PRKCA PRKCI PRKCSH PRKDC PRKRA PRMT1 PRMT5 PRODH PROM1 PRP4K PRPF19 PRPF3 PRPF31 PRPF38B PRPF4 PRPF40A PRPF6 PRPF8 PRPS1 PRPS2 PRPSAP2 PRRC1 PRRC2A PRRC2C PRSS12 PRSS23 PRTG PRXL2A PSAP PSAT1 PSIP1 PSMA1 PSMA2 PSMA3 PSMA4 PSMA5 PSMA6 PSMA7 PSMB1 PSMB2 PSMB3 PSMB4 PSMB5 PSMB7 PSMC1 PSMC2 PSMC3 PSMC4 PSMC5 PSMC6 PSMD1 PSMD11 PSMD12 PSMD13 PSMD14 PSMD2 PSMD3 PSMD4 PSMD5 PSMD6 PSMD7 PSMD8 PSME1 PSME2 PSME3 PSME4 PSMF1 PSMG2 PSPC1 PSPH PTBP1 PTBP2 PTBP3 PTDSS1 PTGES2 PTGES3 PTGIS PTGR1 PTGS1 PTK7 PTMA PTMS PTN PTPA PTPN1 PTPN11 PTPN12 PTPN23 PTPN6 PTPRF PTRH2 PUF60 PUM3 PURA PUS1 PUS7 PWP2 PXDN PXN PYCR1 PYGB PYGL PYM1 QARS1 QDPR QPRT QRICH1 RAB10 RAB11B RAB11FIP1 RAB13 RAB14 RAB18 RAB1A RAB1B RAB21 RAB2A RAB31 RAB34 RAB35 RAB3B RAB3GAP2 RAB5A RAB5B RAB5C RAB6A RAB7A RAB8A RAB9A RAC1 RACK1 RAD21 RAD23B RAD50 RAI14 RALA RALY RAN RANBP1 RANBP2 RANBP3 RANGAP1 RAP1B RAP2B RAP2C RARRES2 RARS1 RBBP4 RBBP6 RBFOX2 RBM12 RBM14 RBM25 RBM26 RBM28 RBM3 RBM39 RBM4 RBM8A RBMX RBP1 RBPMS RCC1 RCC2 RCN1 RCN2 RCN3 RCOR1 RCOR2 RDH11 RDX RECQL REEP5 RELCH RER1 RFC1 RFC2 RFC3 RFC4 RFC5 RHEB RHOA RHOC RHOG RIC8A RIF1 RIOK2 RIPK1 RMDN1 RNF2 RNH1 RNMT RNPEP RNPS1 RO60 ROCK1 RPA1 RPA2 RPA3 RPAP3 RPF2 RPL10 RPL10A RPL11 RPL12 RPL13 RPL13A RPL14 RPL15 RPL17 RPL18 RPL18A RPL19 RPL21 RPL22 RPL22L1 RPL23 RPL23A RPL24 RPL26 RPL27 RPL27A RPL28 RPL29 RPL3 RPL30 RPL31 RPL32 RPL34 RPL35 RPL35A RPL36 RPL36AL RPL37A RPL38 RPL4 RPL5 RPL6 RPL7 RPL7A RPL8 RPL9 RPLP0 RPLP1 RPLP2 RPN1 RPN2 RPP30 RPRD1B RPS10 RPS11 RPS12 RPS13 RPS14 RPS15 RPS15A RPS16 RPS17 RPS18 RPS19 RPS2 RPS20 RPS23 RPS24 RPS25 RPS26 RPS27 RPS27A RPS28 RPS29 RPS3 RPS3A RPS4X RPS5 RPS6 RPS6KA1 RPS7 RPS8 RPS9 RPSA RRAS RRBP1 RRM1 RRM2 RRM2B RRP1 RRP12 RRP15 RRP1B RRP9 RRS1 RSF1 RSL1D1 RSU1 RTCB RTF1 RTN3 RTN4 RTRAF RUVBL1 RUVBL2 S100A10 S100A11 S100A13 S100A16 S100A6 SACM1L SAE1 SAFB SALL2 SALL4 SAMHD1 SAMM50 SAP18 SAR1A SARNP SARS1 SARS2 SART1 SART3 SCAF4 SCAMP1 SCAMP2 SCAMP3 SCARB2 SCD SCFD1 SCP2 SCPEP1 SCRN1 SCUBE3 SCYL2 SDC2 SDCBP SDHA SDHB SDHC SEC11A SEC13 SEC22B SEC23A SEC23B SEC23IP SEC24A SEC24B SEC24C SEC24D SEC31A SEC61A1 SEC61B SEC61G SEC63 SEH1L SEL1L SELENOH SEMA6A SEPHS1 SEPTIN11 SEPTIN2 SEPTIN7 SEPTIN8 SEPTIN9 SERBP1 SERPINB1 SERPINB2 SERPINB6 SERPINB9 SERPINE1 SERPINE2 SERPINF1 SERPING1 SERPINH1 SET SETD3 SF1 SF3A1 SF3A2 SF3A3 SF3B1 SF3B2 SF3B3 SF3B4 SF3B5 SF3B6 SFN SFPQ SFRP1 SFRP2 SFXN1 SFXN3 SGPL1 SGTA SH3BGRL3 SH3GL1 SH3PXD2B SHMT2 SHTN1 SIN3A SKIC8 SKP1 SLC12A2 SLC12A4 SLC16A1 SLC16A3 SLC1A5 SLC25A1 SLC25A11 SLC25A13 SLC25A24 SLC25A3 SLC25A4 SLC25A5 SLC25A6 SLC29A1 SLC2A1 SLC2A3 SLC35B2 SLC35F2 SLC38A2 SLC39A7 SLC3A2 SLC7A2 SLC7A3 SLC7A5 SLCO2A1 SLFN5 SLIT3 SLTM SMAD2 SMAD4 SMARCA1 SMARCA4 SMARCA5 SMARCB1 SMARCC1 SMARCD1 SMARCD2 SMARCE1 SMC1A SMC2 SMC3 SMC4 SMCHD1 SMN2 SMPD4 SMPDL3B SMS SMU1 SMYD5 SND1 SNRNP200 SNRNP70 SNRPA SNRPA1 SNRPB2 SNRPC SNRPD1 SNRPD2 SNRPD3 SNRPE SNRPN SNU13 SNW1 SNX1 SNX18 SNX2 SNX4 SNX5 SNX6 SNX9 SOD1 SOD2 SORD SORT1 SPAG9 SPARC SPART SPATS2L SPCS1 SPCS2 SPCS3 SPINT1 SPON1 SPP1 SPTAN1 SPTBN1 SPTBN2 SPTLC1 SPTLC2 SQLE SQSTM1 SRC SREK1 SRGAP1 SRI SRM SRP14 SRP19 SRP54 SRP68 SRP72 SRP9 SRPK1 SRPRA SRPRB SRRM1 SRRM2 SRRT SRSF1 SRSF10 SRSF11 SRSF2 SRSF3 SRSF4 SRSF5 SRSF6 SRSF7 SRSF9 SSB SSBP1 SSR1 SSR4 SSRP1 ST13 STAG2 STAT1 STAT3 STAU1 STIP1 STK26 STK3 STMN1 STOM STOML2 STRAP STRBP STRN STT3A STT3B STX12 STX5 STX7 STXBP2 SUCLA2 SUCLG1 SUGT1 SULT1E1 SUMO1 SUMO2 SUN2 SUPT16H SUPT5H SUPT6H SURF4 SUSD2 SVIL SYMPK SYNCRIP SYNPO2 TACC3 TAF15 TAGLN TAGLN2 TALDO1 TAMM41 TAPBP TARDBP TARS1 TBC1D15 TBCA TBCB TBCD TBCE TBL2 TBL3 TCEA1 TCERG1 TCOF1 TCP1 TDRP TEAD1 TECR TELO2 TENM4 TES TEX10 TFAM TFG TFPI2 TFRC TGFB1I1 TGFBI TGM2 THOC2 THOP1 THRAP3 THUMPD1 THY1 THYN1 TIA1 TIAL1 TIGAR TIMM23 TIMM44 TIMM50 TIMP1 TIMP3 TINAGL1 TIPRL TJP1 TJP2 TKFC TKT TLN1 TLN2 TM9SF2 TM9SF3 TM9SF4 TMCC3 TMED10 TMED2 TMED7 TMED9 TMEM126A TMEM165 TMEM205 TMEM33 TMEM43 TMEM97 TMOD3 TMSB4X TMT1A TMTC3 TMX1 TMX3 TNC TNPO1 TNPO3 TNS1 TOM1 TOMM22 TOMM34 TOMM40 TOMM70 TOP1 TOP2A TOP2B TP53BP1 TP53I11 TP53I3 TPBG TPD52 TPD52L2 TPI1 TPM1 TPM3 TPM4 TPP1 TPP2 TPR TPT1 TPX2 TRA2A TRA2B TRAP1 TRAPPC4 TRIM25 TRIM28 TRIM33 TRIM71 TRIP10 TRIP12 TRMT1 TRMT10C TRMT112 TSC22D2 TSG101 TSLIG3A TSLIG3B TSN TSNAX TSPAN6 TSR1 TST TTC1 TTLL12 TTYH3 TUBA1A TUBA1B TUBA1C TUBB TUBB2A TUBB2B TUBB3 TUBB4B TUBB6 TUBB8 TUFM TWF1 TWF2 TXLNA TXN TXNDC12 TXNDC17 TXNDC5 TXNDC9 TXNL1 TXNRD1 TYMS U2AF2 U2SURP UACA UAP1 UBA1 UBA2 UBA3 UBA5 UBA6 UBAP2 UBAP2L UBASH3B UBE2G1 UBE2I UBE2K UBE2N UBE2O UBE2S UBE2V1 UBE2Z UBE3A UBE4B UBFD1 UBLCP1 UBQLN1 UBQLN2 UBQLN4 UBR4 UBTF UBXN1 UBXN4 UBXN7 UCHL1 UCHL3 UCHL5 UFD1 UFL1 UGDH UGGT1 UGP2 UMPS UPF1 UPF3B UQCR10 UQCRC1 UQCRC2 UQCRFS1 UROD USO1 USP10 USP11 USP14 USP39 USP5 USP7 USP9X UTP15 UTP20 UTP4 UTP6 UTRN VAC14 VAMP3 VAMP7 VAMP8 VAPA VAPB VARS1 VASP VAT1 VAT1L VAV2 VBP1 VCAN VCL VCP VDAC1 VDAC2 VDAC3 VIM VIRMA VMA21 VPS25 VPS26A VPS29 VPS33A VPS35 VPS35L VPS37A VPS4B VRK1 VRTN VSNL1 VTA1 VWA1 VWA5A WARS1 WASF2 WASHC2A WASL WBP11 WDHD1 WDR1 WDR12 WDR18 WDR3 WDR36 WDR43 WDR77 WDR82 WLS WTAP XAB2 XPNPEP1 XPO1 XPO5 XPO7 XPOT XRCC1 XRCC4 XRCC5 XRCC6 XRN2 YAP1 YARS1 YARS2 YBX1 YBX3 YIF1A YKT6 YLPM1 YTHDF2 YTHDF3 YWHAB YWHAE YWHAG YWHAH YWHAQ YWHAZ ZC3H11A ZC3H14 ZC3H15 ZC3H18 ZC3HAV1 ZC3HC1 ZFR ZMPSTE24 ZMYM3 ZMYND8 ZNF185 ZNF207 ZNF281 ZNF326 ZNF428 ZRANB2 ZW10 ZYX

Column: 41467_2025_56024_MOESM4_ESM.xlsx-Supp_Data_1A-Name; 41467_2025_56024_MOESM4_ESM.xlsx-Supp_Data_1A-protein; 41467_2025_56024_MOESM4_ESM.xlsx-Supp_Data_1A-name
Genes (1402): AACS AAK1 AAMP AASS AATF ABCD2 ABCD3 ABCE1 ABCF1 ABCG2 ABI1 ACAA1 ACACA ACAD9 ACADM ACAT1 ACBD3 ACLY ACOT7 ACOT9 ACSL3 ACSL4 ACTA1 ACTG1 ACTN1 ACTN4 ADAR ADD1 ADD2 ADH5 ADK ADNP ADRM1 AEBP1 AGK AGL AGO2 AGPS AGRN AHCTF1 AHCY AHSA1 AIFM1 AIMP1 AIMP2 AKAP8 ALCAM ALDH18A1 ALDH2 ALDOA ALDOC ALYREF ANK3 ANO10 ANXA1 ANXA11 ANXA2 ANXA3 ANXA4 ANXA5 ANXA6 ANXA7 AP1B1 AP1G1 AP1G2 AP1M1 AP1M2 AP1S1 AP2A1 AP2A2 AP2B1 AP2M1 AP2S1 AP3B1 AP3D1 AP3M1 APEH APEX1 API5 APMAP APOE AQP1 ARCN1 ARF1 ARF4 ARF5 ARF6 ARFGEF1 ARL1 ARL3 ARL6IP5 ARL8B ARPC2 ARPC3 ARPC4 ARRB1 ARSA ASAH1 ASCC3 ASH2L ASNS ASPH ATG3 ATG4B ATP5MG ATP5MK ATP5PD ATP5PO ATP6V0A1 ATP6V1D ATXN10 B3GALT4 BABAM2 BAG3 BAG6 BANF1 BASP1 BAX BAZ1B BCAM BCAP31 BCAR1 BCAS2 BCAT1 BCAT2 BCCIP BID BIN1 BLMH BMS1 BOP1 BPNT1 BRD3 BRD4 BROX BTAF1 BTF3 BUB3 BUD31 BZW1 BZW2 C1QBP C6orf58 CAB39 CADM1 CALB1 CALD1 CALR CALU CAND1 CAP1 CAP2 CAPG CAPZB CARF CARM1 CASP3 CASP6 CAV1 CAVIN1 CAVIN2 CBR1 CBS CBX3 CBX5 CCAR1 CCAR2 CCDC6 CCN1 CCN6 CCNB1 CCT6A CD276 CD2AP CD44 CD59 CD63 CD81 CD9 CD99 CDC23 CDC37 CDC42 CDC5L CDC73 CDK1 CDK6 CDK9 CDS2 CDV3 CEBPZ CELF1 CENPV CERS2 CGNL1 CHD4 CHEK1 CHID1 CHMP5 CHTOP CIRBP CISD2 CKAP4 CKAP5 CLCN5 CLIC1 CLIC4 CLINT1 CLU CMC2 CNDP2 CNN1 CNN2 CNN3 CNOT1 CNOT7 CNPY2 COMT COPA COPB1 COPB2 COPE COPG1 COPG2 COPS4 COPS5 COPS6 COPS7A COPS7B COPS8 COPZ1 COTL1 CPNE1 CPNE3 CPSF1 CPSF2 CPSF3 CPSF6 CPSF7 CPT1A CPT1C CPVL CRKL CRTAP CRYAB CSDE1 CSE1L CSK CSN2 CSN3 CSNK2B CSPG4 CSRP1 CSRP2 CSTF2 CSTF3 CTBP1 CTBP2 CTH CTR9 CTSV CUL1 CUL2 CUL3 CUL4A CUL4B CUL5 CUTA CWC27 CYB5A CYB5B CYCS DAB2 DAD1 DAG1 DBNL DCN DCPH1 DCPS DCTN1 DCTN2 DCTN4 DCUN1D1 DCXR DDAH2 DDB1 DDOST DDX1 DDX17 DDX18 DDX21 DDX24 DDX27 DDX3X DDX3Y DDX42 DDX46 DDX47 DDX5 DDX50 DDX54 DDX56 DDX6 DECR1 DEK DERA DFFA DHCR7 DHX15 DHX16 DHX29 DHX30 DHX36 DHX38 DHX9 DIS3 DKC1 DLD DNM1L DNM2 DNMT1 DNPEP DPM1 DPP3 DPP7 DPPA4 DPY30 DRG1 DRG2 DSC2 DSG2 DUT EBP ECE1 ECH1 ECI1 ECI2 ECPAS EDC4 EDF1 EEA1 EEF1A1 EEF1B2 EEF1D EEF1G EEF2 EFHD1 EFL1 EFNB2 EGFR EHD1 EHD2 EHD3 EHD4 EIF1 EIF2A EIF3A EIF3B EIF3C EIF3D EIF3E EIF3F EIF3G EIF3H EIF3I EIF3J EIF3K EIF3L EIF3M ELAVL1 ELOB ELOC ELP1 ELP2 EMC1 EMC2 EMC3 EMD EMG1 ENAH ENSA EPCAM EPN1 EPPK1 EPS15 ERAP1 ERAP2 ERH ERO1A ERP29 ERP44 ESRP1 ESYT1 ESYT2 ETFA EWSR1 EXOC1 EXOC2 EXOC4 EYA3 F11R FABP5 FADS1 FADS2 FAF1 FAF2 FAM3C FARP1 FAS FASTKD4 FBLN1 FBLN2 FBN2 FBXO2 FDPS FEN1 FERMT3 FHL1 FHL2 FIS1 FKBP3 FKBP4 FKBP5 FKBP8 FKBP9 FLII FLNA FLNB FLNC FLOT1 FMR1 FN1 FNTA FRAS1 FREM2 FSCN1 FSTL1 FTO FUBP1 FUBP3 FUS FXR1 G3BP1 G3BP2 G6PD GAA GAK GALC GALE GANAB GAR1 GATD3 GBF1 GBP1 GCN1 GCSH GET4 GFM1 GFPT1 GFPT2 GGCT GGH GIGYF2 GINS3 GLDC GLOD4 GLRX3 GLYR1 GMDS GMPPA GNA11 GNA13 GNAI2 GNAI3 GNAQ GNAS GNL3 GNS GOSR1 GPC1 GPC3 GPC4 GPC6 GPD2 GPRC5A GPX7 GPX8 GRHL2 GRHPR GRSF1 GSDME GSK3B GSTK1 GSTM2 GSTM3 GSTO1 GSTP1 GSTT1 GTF2I GTPBP4 GYS1 H1-0 H1-10 H2AC25 H2AX H2AZ2 HACD3 HACL2 HADHA HADHB HAT1 HCFC1 HDAC1 HDAC2 HDGF HDHD2 HDHD5 HEBP1 HELLS HEXA HEXB HGS HK1 HK2 HM13 HMGA1 HMGA2 HMGB1 HMGB2 HMGB3 HMGN1 HMGN2 HMGN5 HMOX1 HMOX2 HNRNPC HNRNPD HNRNPF HNRNPK HNRNPL HNRNPM HNRNPR HNRNPU HPF1 HPRT1 HSBP1 HSD17B10 HSPA5 HSPA9 HSPB1 HSPB6 HTRA1 HUWE1 HYOU1 HYPK IDE IDH3A IDI1 IFRD1 IGF2R IGFBP3 IGFBP5 IKBIP IL3RA ILF2 ILF3 ILK INF2 INPPL1 INTS14 IPO11 IPO4 IPO5 IPO7 IPO8 IPO9 ISG15 ISOC1 IST1 ISYNA1 ITGAL ITM2C ITPRID2 IVNS1ABP IWS1 JAGN1 KANK2 KANK4 KAT7 KDM1A KDM3B KHSRP KIAA1217 KIF11 KIF1A KIF2A KIF2C KIF4A KIF5B KIFAP3 KLC1 KPNB1 KTN1 KYAT3 LACTB LAMA1 LAMA5 LAMB1 LAMB2 LAMC1 LAMP1 LAMP2 LARP1 LAS1L LASP1 LBR LCMT1 LDAH LDHA LDHB LEMD2 LEMD3 LETM1 LGMN LIMA1 LLPH LMAN1 LMAN2 LMCD1 LMF2 LMNA LMNB1 LMNB2 LMO7 LMOD1 LOXL2 LPP LRBA LRP1 LRP2 LSM2 LSM4 LSM5 LSM8 LSR LUC7L LUM LUZP1 LXN LYAR MACF1 MALT1 MANBA MANF MAP1A MAP1B MAP2 MAP4 MAP7 MAT2B MATN2 MATR3 MAVS MBD3 MBOAT7 MCCC2 MCM2 MCM3 MCM4 MCM5 MCM6 MCM7 MCMBP MCTS1 MDN1 MEAK7 MESD MEST MFAP2 MFGE8 MGST1 MGST3 MIA3 MIF MLEC MLH1 MMP14 MMP2 MMS19 MOGS MOV10 MPRIP MPZL1 MRC2 MRE11 MRS2 MRTO4 MSH2 MSH6 MSI2 MSMO1 MT-CO2 MT-CYB MTA1 MTA2 MTA3 MTAP MTCH1 MTCH2 MTDH MTPN MTUS2 MUC16 MVP MYADM MYEF2 MYG1 MYH10 MYH11 MYH14 MYH9 MYL1 MYL4 MYL6 MYL9 MYLK MYO1B MYO1C MYO1D MYO6 MYO9B MYOF NAA10 NAA15 NAA25 NAA50 NACA NACC1 NAGK NAMPT NASP NAT10 NCBP1 NCDN NCEH1 NCKAP1 NCLN NDC1 NDRG1 NELFB NELFE NEXN NHP2 NIBAN1 NID1 NID2 NIT1 NIT2 NME1 NME2 NMT1 NNMT NOB1 NOC2L NOC4L NOL10 NOL6 NOLC1 NOMO2 NONO NOP14 NOP16 NOP2 NOP56 NOP58 NOP9 NOSIP NPC2 NPLOC4 NPM1 NPM3 NPTN NQO1 NQO2 NRBP1 NRDC NSDHL NSF NSUN2 NT5C NTMT1 NUCB1 NUCB2 NUCKS1 NUDC NUDT21 NUDT5 NUMA1 NUP35 NUP37 NUP50 NUP54 NUP62 NUP85 NUP88 NUP93 NUP98 NUTF2 NXF1 NXN OAT OGA OGFR OGT OLA1 OPA1 ORC2 OSBP OTUB1 OXSR1 P3H1 P3H3 P4HA1 P4HA2 P4HB PA2G4 PABPC1 PABPC4 PABPN1 PAF1 PAFAH1B1 PAIP1 PAK1 PAK2 PALLD PALM2AKAP2 PALS1 PARD6B PARK7 PARP1 PARVA PAWR PBDC1 PBRM1 PBX1 PCBP1 PCBP2 PCCB PCNA PCNP PDCD11 PDCD4 PDCD5 PDCD6 PDIA3 PDIA4 PDIA5 PDIA6 PDS5A PDS5B PDXK PEA15 PEBP1 PEF1 PELO PELP1 PEPD PEX19 PFDN5 PGAM1 PGK1 PGM1 PGM2 PGM3 PGP PHB1 PHB2 PHGDH PIGS PIGU PIN4 PKN2 PKP2 PKP3 PLAT PLCB3 PLCG1 PLD3 PLEC PLIN2 PLIN3 PLOD1 PLOD2 PLOD3 PLRG1 PLTP PML PMM2 PODXL POGZ POLDIP3 POLG POLR2A POLR2B POLR2C POLR3B PON2 POTEJ PPIA PPIB PPIL1 PPIL4 PPM1B PPM1G PPME1 PPP1CA PPP1CB PPP1R12A PPP2R1A PPP4C PPP4R1 PPP4R2 PPP5C PPP6R3 PPT1 PPWD1 PRAF2 PRDX1 PRDX2 PRDX3 PRDX4 PRDX5 PRDX6 PREP PRKDC PRKRA PRMT1 PROM1 PRPF19 PRPF3 PRPF31 PRPS1 PRPS2 PRRC1 PRTG PSIP1 PSMD1 PSMD2 PSMD3 PSMD4 PSMD5 PSMD6 PSMD7 PSMD8 PSME1 PSME2 PSME3 PSME4 PSMF1 PSMG2 PSPC1 PTBP1 PTBP2 PTBP3 PTGES2 PTGIS PTGR1 PTH2 PTK7 PTMA PTMS PTN PTPA PTPRF PUF60 PUM3 PURA PUS7 PWP2 PXDN PYGB PYGL PYM1 QDPR RAB10 RAB13 RAB14 RAB18 RAB1A RAB1B RAB21 RAB2A RAB31 RAB34 RAB35 RAB3B RAB5A RAB5B RAB5C RAB6A RAB7A RAB8A RAB9A RAC1 RACK1 RAD21 RAD50 RAI14 RALA RALY RAN RAP1B RAP2B RAP2C RBBP4 RBBP6 RBM12 RBM14 RBM25 RBM26 RBM28 RBM3 RBM39 RBM4 RBM8A RBMX RBP2 RBPMS RCC1 RCC2 RCN1 RCN2 RCN3 RCOR1 RCOR2 RDH11 REEP5 RER1 RFC1 RFC2 RFC3 RFC4 RFC5 RGS11 RHEB RHOA RHOC RHOG RIC8A RIF1 RIOK2 RIPK1 RNPS1 RO60 ROCK1 RPAP3 RPF2 RPL14 RPN1 RPN2 RPP30 RRAS RRBP1 RRM1 RRP1 RRP12 RRP15 RRP1B RRS1 RSF1 RSU1 RTCB RTF1 RTN3 RTN4 S100A6 SACM1L SAE1 SAFB SALL2 SALL4 SAMM50 SAP18 SAR1A SARNP SART3 SCFD1 SCP2 SCPEP1 SCRN1 SCYL2 SDC2 SDHA SDHB SEC13 SEC63 SELENOH SEPTIN7 SEPTIN8 SEPTIN9 SERPINB2 SERPINE1 SERPINF1 SET SETD3 SF3A1 SF3A2 SF3A3 SF3B1 SF3B2 SF3B3 SF3B4 SF3B5 SF3B6 SFPQ SFRP1 SFRP2 SFXN1 SFXN3 SGPL1 SGTA SIN3A SKIC8 SKP1 SLC31A2 SLFN5 SLIT3 SLTM SMAD2 SMAD4 SMARCB1 SMC1A SMC2 SMC3 SMC4 SMU1 SMYD5 SND1 SNRPA SNRPD1 SNRPD2 SNRPD3 SNW1 SNX1 SNX18 SNX2 SNX4 SNX5 SNX6 SNX9 SORBS3 SPAG1 SPAG9 SPART SPCS1 SPCS2 SPCS3 SPON1 SPTBN1 SRC SREK1 SRP14 SRP19 SRP54 SRP68 SRP72 SRPK1 SRPRA SRPRB SRRM1 SRRM2 SRRT SRSF1 SRSF2 SRSF3 SRSF4 SRSF5 SRSF6 SRSF7 SRSF9 SSBP1 SSRP1 STAG2 STAT1 STAT3 STAU1 STIP1 STK26 STK3 STMN1 STOM STRAP STRBP STRN STT3A STT3B STX12 STX5 STX7 SULT1E1 SUMO1 SUMO2 SUN2 SUPT5H SUPT6H SURF4 SUSD2 SVIL SYK SYMPK SYNC TACC3 TAF15 TAMM41 TAPBP TBCA TBCB TBCD TBCE TBL2 TBL3 TCEA1 TDRP TEAD1 TECR TELO2 TENM4 TES TEX10 TFAM TFG TFPI2 TFRC TGM2 THOC2 THOP1 THY1 THYN1 TIA1 TIAL1 TIGAR TIMM23 TIMM44 TIMM50 TIMP1 TIMP3 TIPRL TJP2 TKFC TKT TLN1 TLN2 TMCC3 TMED2 TMED7 TMED9 TMOD3 TMTC3 TMX1 TMX3 TNPO1 TNPO3 TNS3 TOM1 TOMM22 TOMM34 TOMM40 TOP1 TOP2A TOP2B TPBG TPD52 TPD52L2 TPM1 TPM3 TPM4 TPP1 TPP2 TPR TPT1 TPX2 TRA2A TRA2B TRAP1 TRAPPC14 TRIM28 TRIM71 TRIP10 TRIP12 TRMT1 TSN TSNAX TSR1 TTC1 TTYH3 TUFM TWF1 TWF2 TXLNA TXNL1 TXNRD1 TYRP1 U2AF2 U2SURP UACA UAP1 UBA1 UBA3 UBA5 UBA6 UBAP2 UBE2I UBE2K UBE2N UBE2O UBE2S UBE2Z UBE3A UBE4B UBFD1 UBQLN2 UBR4 UBTF UBXN1 UBXN4 UBXN7 UCHL1 UCHL3 UCHL5 UFD1 UFL1 UGDH UMPS UPF1 UQCR10 UQCRC1 UQCRC2 USO1 USP9X UTP15 UTP20 UTP4 UTP6 VAC14 VAMP3 VAMP7 VAMP8 VAPA VAPB VASP VAT1 VAT1L VAV2 VBP1 VCAN VCL VDAC1 VDAC2 VDAC3 VMA21 VPS25 VPS29 VPS35 VPS4B VRK1 VRTN VSX2 VTA1 VWA1 WASF2 WASL WBP11 WDHD1 WDR1 WDR12 WDR18 WDR3 WDR36 WDR43 WDR77 WDR82 WLS XAB2 XPO1 XPO5 XPO7 XPOT XRCC1 XRCC4 XRCC5 XRCC6 XRN2 YAP1 YIF1A YKT6 YLPM1 ZC3HC1 ZFR ZMPSTE24 ZMYM3 ZW10 ZYX
